Paper: PMC4372597
Source: Rummagene, which extracts columns of genes from supplementary tables. Genes are given as human symbols even where the study used another organism, and not in the table's order.

Column: pone.0120602.s001.docx-0-Symbol
Caption: overexpressed and 6 underexpressed. The list of DEGs in each comparison is provided in **S1 Data**  Supporting information.(DOCX)  Click here for additional data file
Genes (11): ARAP1 IFITM2 ZNF473 MED25 TRAF2 IFITM3 ST3GAL4 SUCLG1 ZNF213 CEL MED16
